Paper: PMC10095074
Gene lists read by software from the paper's tables and supplementary files (Rummagene). Names were converted to human gene symbols, whatever the organism studied; row order is not kept.

Column: ijms-24-06499.nxml--Writers_Erasers
Caption: differentiation of stem cells and the impact they have on mesenchymal stem cell aging (**Table 2**)  Summary of the key histone modifications related to function and abundance in aging MSCEzh2SUV39H1KDM-3A/4CKDM4BSETD2ASH1LKDM5aGCN5HDAC9SIRT6KAT7
Genes (8): HDAC9, KDM4B, KAT7, SIRT6, KAT2A, SETD2, SUV39H1, ASH1L
